Source: Rummagene, which extracts columns of genes from supplementary tables. Genes are given as human symbols even where the study used another organism, and not in the table's order.

Genes (11): RPL4, CGA, FSHR, APOD, UBC, RPL32, ACTB, HMBS, TFRC, PPIA, HPRT1
Column: v1.xml-Table_2-Symbol

Genes (8): PPIA, GAPDH, UBC, ACTB, RPL32, RPL4, HPRT1, TFRC
Column: v1.xml-Table_3-Zebra_finch; v1.xml-Table_4-Gene

Genes (8): GAPDH, ACTB, RPL4, HMBS, TFRC, PPIA, RPL32, HPRT1
Column: v1.xml-Table_3-Unnamed_3; v1.xml-Table_5-Morph; v1.xml-Table_5-Sex; v1.xml-Table_5-Unnamed_5

Genes (9): ACTB, RPL32, PPIA, GAPDH, TFRC, RPL4, HPRT1, HMBS, UBC
Column: v1.xml-Table_6-Reference_Gene_s

Paper: PMC4131286
